Paper: PMC3210194
Gene lists read by software from the paper's tables and supplementary files (Rummagene). Names were converted to human gene symbols, whatever the organism studied; row order is not kept.

Column: 1471-2164-12-509.nxml--Gene_Symbol
Caption: on their fold difference based on Welch T-test are given in Tables 2, 3, **4**  Top 50 genes significantly differentially regulated in cord based on fold difference (t-test)ATP5F1EHHADHCNPY2IMMP1LGNL2HRSP12CN643639PASKNDUFC1BNIP3LGALEXM_371837OSTCLWDR75SMPDL3ALIN7CCOX7BMRPL1NPM3RNF126ATG4CACMSDWASF3F13BHNRNPA1L2XR_011737CPTOLLIPDARSCKLFSTT3BTXNDC11CR603105XR_010672GDE1CFHR2RPL30XM_495885NDUFB1NM_032807CSGALNACT 2NM_022333AAMPESF1DOCK7DDX3YXIAPTRPC4APADKNM_0010022 92
Genes (39): GNL2, RNF126, XIAP, F13B, RPL30, BNIP3L, EHHADH, CP, ACMSD, CNPY2, CKLF, WASF3, LIN7C, IMMP1L, ESF1, HNRNPA1L2, SMPDL3A, GALE, NPM3, WDR75, TXNDC11, DOCK7, ATP5PB, STT3B, NDUFC1, DDX3Y, DARS1, TRPC4AP, TOLLIP, NDUFB1, ADK, COX7B, CFHR2, PASK, MRPL1, GDE1, RIDA, AAMP, ATG4C

Column: 1471-2164-12-509.pdf-4-Gene_Symbol
Genes (14): GTSF1, ADK, APOBEC3G, C17orf75, PASK, WRAP73, CCL11, MEDAG, RNF216, CA2, NPR3, CCL2, H1-8, POU4F3

Column: 1471-2164-12-509.pdf-5-CO645773
Genes (15): UHRF1, SEC14L3, SLC35G1, CNNM2, CST9L, SLC26A9, TEX47, DARS1, HOXB13, ANLN, CFAP61, LARGE2, C2, KAT6A, TMEM45B

Column: 1471-2164-12-509.pdf-6-COL8A2
Genes (9): S100A4, FN1, TRIM6, IL15RA, NCEH1, TNS4, SCN3B, SP7, PDE1C

Column: 1471-2164-12-509.pdf-8-Gene
Genes (17): C5orf46, RBBP9, ELMOD1, CCDC146, MMP25, SORCS3, SYBU, ALLC, USH1C, GTSF1, CXCL3, NMNAT2, COL4A4, LCN15, IL1R2, SNAI1, CD200R1

Column: 1471-2164-12-509.pdf-9-SLC39A8
Genes (16): ADGRV1, CXCL1, WRAP73, PASK, DEFB1, ITGBL1, NTRK3, UGT1A6, RXFP1, TMEM59L, SHANK2, CCL11, CCDC81, C17orf75, CA2, KCNE2

Column: 1471-2164-12-509.pdf-10-RIMS4
Genes (8): PDGFRL, KAT6A, FLT3LG, ST6GALNAC1, IP6K3, EFNA4, CELF3, UGT2B11

Column: 1471-2164-12-509.pdf-11-Gene
Genes (14): ATP5PB, BNIP3L, CNPY2, PASK, GALE, WDR75, RIDA, GNL2, EHHADH, LIN7C, NDUFC1, COX7B, SMPDL3A, IMMP1L

Column: 1471-2164-12-509.pdf-12-MRPL1
Genes (16): ACMSD, TXNDC11, WASF3, HNRNPA1L2, CP, CKLF, STT3B, RNF126, TOLLIP, GDE1, NPM3, CFHR2, ATG4C, DARS1, RPL30, F13B

Column: 1471-2164-12-509.pdf-13-XM_495885
Genes (8): DDX3Y, NDUFB1, DOCK7, ADK, ESF1, AAMP, TRPC4AP, XIAP
